Paper: PMC5941467
Source: Rummagene, which extracts columns of genes from supplementary tables. Genes are given as human symbols even where the study used another organism, and not in the table's order.

Column: 12967_2018_1495_MOESM1_ESM.docx-0-
Caption: following clones and pretreatment modalities using the automated Ventana Benchmark stain system (Additional file **1**)  Additional file 1: Table S1. Immunohistochemical stains and laboratory details
Genes (11): CD24 CD44 EGFR ERBB2 PIK3CA PTEN SNAI2 SOX10 SOX2 SOX9 TWIST1
